Gene lists read by software from the paper's tables and supplementary files (Rummagene). Names were converted to human gene symbols, whatever the organism studied; row order is not kept.

Genes (1758): AASDHPPT, ABAT, ABCA5, ABCA6, ABCB9, ABCD2, ABCG4, ABHD10, ABHD14A, ABLIM3, ACADSB, ACBD3, ACBD4, ACBD6, ACKR5, ACSF3, ACSL1, ACTG1, ACTR10, ADA, ADAM32, ADAMTSL3, ADCY3, ADGRA1, ADGRF3, ADGRG1, ADGRG2, ADH5, ADORA2A, ADPRM, AFG2B, AFTPH, AGAP2, AGAP9, AGGF1, AGL, AGPAT1, AGTPBP1, AHDC1, AJM1, AKAIN1, AKAP19, AKR1C3, AKTIP, ALCAM, ALDOA, ALOXE3, AMACR, AMDHD1, AMIGO1, AMT, AMY2B, ANAPC13, ANGEL2, ANGPTL7, ANKFY1, ANKHD1, ANKHD1-EIF4EBP3, ANKLE2, ANKRD13B, ANKRD13D, ANKRD23, ANKRD36B, ANKRD36C, ANKRD46, ANKRD49, ANKRD53, ANKRD61, ANKRD62, ANKZF1, ANO10, ANXA6, AP1AR, AP2A1, AP2M1, AP3S2, APBB1, APCDD1L, APP, APPL1, APRT, AQP4, ARFGAP3, ARFIP1, ARHGAP1, ARHGAP39, ARHGAP45, ARHGEF25, ARID2, ARID3B, ARL1, ARL17A, ARL17B, ARL5B, ARL6IP5, ARL8B, ARLN, ARMCX1, ARMCX6, ARNT2, ARPIN-AP3S2, ARPP19, ARRDC4, ARSK, ARV1, AS3MT, ASAH2B, ASB8, ASIC3, ASPNAT, ASPRV1, ASPSCR1, ATAD1, ATAD5, ATAT1, ATF6B, ATG16L2, ATG3, ATG7, ATL1, ATM, ATP1B2, ATP5F1A, ATP5F1E, ATP5MGL, ATP5MJ, ATP5MK, ATP5PD, ATP5PO, ATP6AP2, ATP6V0B, ATP6V0C, ATP6V1B2, ATP6V1E1, ATP6V1G1, ATP9B, ATXN2L, ATXN7, ATXN7L1, ATXN7L2, ATXN7L3B, AURKAIP1, AVPR1A, B3GNT2, B3GNT5, BABAM2, BAG4, BAZ1A, BBIP1, BBS1, BBS10, BCAP31, BCAS2, BCL2L1, BCL9L, BCR, BDP1, BEX1, BEX2, BEX3, BEX5, BICD2, BLCAP, BLOC1S5, BMP3, BMP8B, BOD1, BORCS6, BORCS8, BPGM, BPTF, BRD10, BRD3, BRD4, BRK1, BROX, BRWD3, BSN, BTBD18, BTBD19, BTN1A1, C11orf16, C11orf24, C12orf57, C12orf71, C14orf132, C14orf180, C15orf40, C16orf96, C18orf21, C18orf54, C21orf58, C2CD2, C2CD3, C3orf38, C4A, C4orf54, C6orf89, C8orf76, C9orf57, CA8, CAAP1, CAB39, CABLES2, CACNA1B, CALM2, CAMK2N2, CAMTA2, CAND1, CANX, CAPN13, CAPS2, CAPZA2, CASC3, CASP4, CATSPER2, CBLL2, CBR4, CBX4, CBX6, CC2D1A, CCDC106, CCDC120, CCDC125, CCDC126, CCDC13, CCDC154, CCDC159, CCDC180, CCDC183, CCDC186, CCDC43, CCDC57, CCDC66, CCDC8, CCDC81, CCDC82, CCDC85C, CCDC88B, CCDC89, CCDC92, CCER2, CCNB1, CCNDBP1, CCNE2, CCNJL, CCT5, CCT8, CCZ1B, CD2BP2, CD55, CDC123, CDC25B, CDC26, CDC40, CDC42SE2, CDC50A, CDCP1, CDK12, CDK5, CDKAL1, CDRT4, CELF3, CEND1, CENPX, CEP135, CEP15, CEP44, CEP70, CEP95, CERS5, CES2, CES4A, CETN3, CFAP54, CFAP97, CFAP97D1, CFI, CFL1, CFL2, CGGBP1, CGN, CHCHD1, CHCHD2, CHCHD7, CHD9, CHIC1, CHLSN, CHST12, CHSY3, CHURC1, CIAO2A, CIB1, CIITA, CIMAP1A, CISD1, CLDN12, CLDN15, CLDN20, CLDN9, CLEC2L, CLPP, CLTB, CMPK1, CMTM3, CNGA1, CNKSR2, CNOT1, CNOT7, CNPY4, CNST, COA3, COL6A6, COMMD3, COMMD6, COP1, COPB2, COPG2, COPRS, COPS3, COPS5, COPS7B, COPS8, COQ3, COX20, COX4I1, COX5B, COX6A1, COX6B1, COX6C, COX7A2, COX7C, COXFA4, CPSF7, CRIP3, CRTC3, CRYL1, CSAD, CSF2RA, CSGALNACT2, CSK, CSNK1E, CTC1, CTDNEP1, CTDSP2, CTNNBIP1, CTSW, CTXN2, CUEDC1, CUL4A, CUL5, CWC15, CWC22, CXCR6, CXXC5, CYB5D2, CYB5R2, CYB5R5, CYC1, CYP2A7, CYP2R1, CYRIB, CYTL1, CZIB, DAB1, DCAF5, DCAF6, DCPH1, DCTN5, DCTPP1, DDI2, DDX19B, DDX39B, DDX42, DDX46, DDX47, DEAF1, DECR2, DEGS1, DENND4B, DENND6A, DEXI, DFFB, DGAT1, DIP2A, DMXL1, DNAJA4, DNAJB7, DNAJB9, DNAJC18, DNAJC19, DNAJC21, DNAJC24, DNAJC28, DNAJC30, DNAJC9, DNASE1, DNHD1, DNMT1, DOCK1, DOK3, DOLK, DPP4, DPY19L2, DPY19L4, DRAP1, DRC3, DRD2, DRG1, DST, DSTN, DTD1, DTHD1, DUOX1, DUSP7, DXO, DYNC1LI1, DZIP3, E2F4, E2F6, EAPP, EBNA1BP2, ECI2, ECSCR, ECSIT, EDC3, EEF1B2, EFCAB11, EFCAB12, EHBP1L1, EID1, EID3, EIF3C, EIF3K, EIF4A2, EIF4E1B, EIF5A, EIF5A2, EIF5B, EIF6, ELMO1, ELOC, ELP5, EMC4, EML5, EMSY, ENDOG, ENGASE, ENOPH1, ENOX2, ENTPD4, ENY2, EOGT, EP400, EPG5, EPHA5, EPHB1, EPRS1, ERCC6, ERCC6L2, ERICH2, ERO1A, ERVH48-1, ERVW-1, ETFDH, ETNPPL, ETS2, EVI2B, EXD3, EXOG, EXOSC10, EYA3, EYS, FAM120C, FAM168B, FAM169A, FAM174A, FAM174C, FAM187A, FAM193A, FAM20B, FAM216A, FAM217B, FAM222B, FAM227A, FAM228A, FAM229A, FAM3C, FAM43A, FAM50B, FAM81A, FANCA, FANCI, FAR1, FASN, FASTKD5, FAU, FBH1, FBLL1, FBRS, FBRSL1, FBXL18, FBXL5, FBXW5, FEM1B, FER, FER1L5, FGF17, FGFR4, FGL2, FHIP2B, FHOD1, FIGNL1, FKBP2, FLCN, FLOT1, FLT3, FMNL1, FMNL3, FNBP1, FNDC10, FNIP1, FOCAD, FOXJ3, FOXK1, FOXQ1, FRAT2, FRMPD3, FSBP, FSIP2, FUCA1, FUNDC2, FYTTD1, FZD4, FZR1, G3BP1, G3BP2, GABRD, GAL3ST3, GALNT11, GALNT4, GANC, GAPVD1, GARIN1A, GATA2, GATAD1, GATD1, GBA1, GDAP2, GDNF, GET4, GHITM, GIGYF1, GJC2, GK3, GLDN, GLO1, GLRX5, GMPS, GNPDA2, GOLGA1, GOLGA4, GOLGA8S, GOLM2, GOLT1A, GORAB, GOSR2, GP1BA, GPANK1, GPATCH3, GPATCH8, GPR107, GPR135, GPR137, GPR155, GPR4, GPR52, GPR82, GPRASP1, GPRASP3, GPSM3, GPT, GPX4, GRAMD1C, GREB1, GREP1, GRIA2, GRIK5, GRIN2C, GRIN3A, GRSF1, GSAP, GSE1, GTF2A1, GTF2A2, GTF2B, GTF2H5, GUCY1A1, GUF1, GUSB, GVQW3, H2AC6, H2AX, HAAO, HACD4, HAUS2, HAUS5, HAUS6, HAX1, HCLS1, HCN1, HDDC3, HECTD4, HEPN1, HIF1AN, HINT1, HIPK4, HLA-DPA1, HMGB2, HMGCLL1, HMGN4, HNF1A, HNRNPK, HNRNPUL1, HNRNPUL2, HOOK1, HPS6, HPSE, HRH1, HS3ST4, HSBP1, HSF1, HSPA13, HSPBAP1, HTD2, HTR3E, HTR7, HTRA1, HYDIN, HYI, IDUA, IER3IP1, IFIT1B, IFIT5, IFT122, IGFBP6, IGIP, IL17RC, IL1RAPL1, IL3RA, ILF2, IMP3, INAFM1, INF2, INSM1, INTS1, INTS11, INTS3, IQCB1, IQCJ, IQSEC2, IRF9, ISCA1, ISCU, IST1, ITFG1, ITFG2, ITGA2, ITGB2, ITGB7, ITM2B, ITPRIPL2, ITSN1, JAKMIP1, JAKMIP3, KANTR, KATNAL2, KBTBD12, KBTBD2, KBTBD4, KBTBD6, KBTBD7, KCNC3, KCNIP1, KCNJ10, KCNJ11, KCTD16, KCTD3, KDM2A, KDM4E, KEL, KHDC1, KIAA0040, KIAA0232, KIAA1586, KICS2, KIF13B, KIF19, KIF1A, KIFBP, KIFC2, KLF15, KLHDC3, KLHL14, KLHL17, KLHL2, KLHL27, KLHL3, KLHL8, KLHL9, KLLN, KLRD1, KMT2A, KMT2B, KMT5A, KNDC1, L1CAM, L3MBTL1, LAMTOR2, LAMTOR5, LAYN, LCLAT1, LCOR, LCORL, LEAP2, LEMD2, LENG8, LEO1, LETM2, LGR4, LIN28B, LIN9, LMTK1, LOC124900286, LOC124903372, LPGAT1, LRBA, LRCH2, LRFN1, LRIG2, LRP1, LRP10, LRP11, LRRC37A3, LRRC37B, LRRC3B, LRRC58, LRRC70, LRRC75B, LRRK2, LRSAM1, LRTM3, LSM1, LSM10, LSM2, LTAP1, LTBP3, LY6G5C, LYSMD2, MAB21L1, MAB21L3, MAGEH1, MAK16, MAML1, MAN1A2, MAN1C1, MAN2A2, MAOA, MAP2K5, MAP7D2, MAPKBP1, MARCHF10, MAST1, MAU2, MB21D2, MBD5, MBIP, MBLAC1, MCFD2, MCMBP, MCRIP1, MCTS1, MDH1B, MDH2, MDM4, MECP2, MED19, MED21, MED4, MED6, METTL15, METTL9, MEX3D, MFF, MFSD8, MGAM2, MGAT1, MICAL1, MICAL3, MICOS10, MICOS13, MIDEAS, MIER3, MIGA1, MIMS1, MITF, MLF1, MLLT11, MLXIP, MMADHC, MME, MMS22L, MMUT, MNMIP1, MOAP1, MORF4L2, MPHOSPH8, MPZL1, MPZL3, MRFAP1L1, MRNIP, MROH1, MRPL12, MRPL16, MRPL3, MRPL44, MRPL47, MRPL51, MRPL54, MRPS16, MRPS17, MRPS18B, MRPS26, MRPS9, MRTFA, MRTFB, MSANTD1, MSRA, MSRB2, MSS51, MTA1, MTARC1, MTCH1, MTCL2, MTF2, MVB12B, MXD3, MXRA7, MYL5, MYLK4, MYO6, MYO7A, MYOG, MYRIP, MYT1, MZT2B, N4BP2L2, NAA15, NAA20, NAA30, NAA60, NAGA, NAGS, NAP1L2, NAP1L4, NAP1L5, NAPG, NARS1, NBEA, NBR1, NCKAP5L, NCOR1, NCOR2, NCR3LG1, NDST2, NDUFA1, NDUFA2, NDUFA5, NDUFA8, NDUFAF4, NDUFB10, NDUFB5, NDUFB8, NDUFB9, NDUFC2, NDUFS3, NDUFS6, NDUFV2, NECAP2, NEDD8, NEK5, NEK9, NELL1, NEMP2, NET1, NEURL4, NFATC2IP, NFIC, NFS1, NGRN, NHP2, NIF3L1, NKIRAS1, NLGN2, NLRP14, NLRP2B, NMD3, NME2, NME6, NOC2L, NOL4L, NOL8, NPAT, NPEPPS, NPIPA1, NPIPA8, NPIPB2, NPIPB4, NPIPB5, NPM1, NPY2R, NPY5R, NQO1, NR1D1, NRIP1, NRIP3, NSD1, NSG2, NSMCE1, NSUN6, NTRK3, NUDT13, NUDT16L1, NUDT21, NUDT6, NUMB, NUP214, NUP85, NUTM2A, NUTM2F, NWD1, NXPH3, OBSCN, OGG1, OR2AE1, OR51E1, ORC5, OSBPL11, OSBPL1A, OTUD4, OXR1, P4HB, PACS1, PACS2, PAFAH1B2, PAIP2, PAK2, PAM, PAPOLB, PARP15, PATL2, PAXIP1, PBOV1, PCCA, PCDH18, PCDHA13, PCDHA3, PCDHAC2, PCDHGA5, PCDHGA8, PCDHGB3, PCDHGB4, PCGF3, PCGF5, PCMT1, PCMTD1, PCNA, PCNX3, PCP2, PCP4L1, PCSK7, PDHB, PDIA6, PDIK1L, PDP2, PDSS1, PDZK1, PEAK1, PEAR1, PEG10, PEG3, PEX13, PEX19, PEX2, PFDN5, PGA5, PGAM1, PGBD4, PHACTR4, PHAX, PHB2, PHC3, PHF19, PHIP, PHLDA2, PIANP, PIAS3, PIEZO1, PIGA, PIGBOS1, PIGK, PINK1, PIP5K1C, PJA1, PKD1L1, PKNOX2, PLA2G4B, PLA2R1, PLAGL2, PLCD1, PLCL2, PLCXD3, PLEC, PLEKHB2, PLEKHM1, PLPP5, PLRG1, PLSCR3, PLXNB1, PLXNB2, PLXNB3, PNMA5, PNMA8A, PNRC2, POFUT3, POLD4, POLE3, POLR1D, POLR2A, POLR2G, POLR2K, POLR2M, POM121, POMP, POMZP3, POP7, POU5F1, POU5F2, PPA1, PPA2, PPFIA1, PPFIA4, PPHLN1, PPIA, PPIB, PPIL6, PPM1B, PPME1, PPP1CA, PPP1R3B, PPP1R3E, PPP2R2A, PPP3R2, PPT1, PRAF2, PRDM2, PRDX1, PRDX2, PRDX3, PRDX5, PRELID1, PRELID2, PREPL, PRIMA1, PRIMPOL, PRKACB, PRKAR1B, PRKN, PRNP, PRPF8, PRR22, PRR3, PRR36, PRRC2A, PRRT2, PRRT3, PRSS53, PSG1, PSG11, PSG2, PSG3, PSKH1, PSMB4, PSMB6, PSMB9, PSMC2, PSMC3, PSMD1, PSMD12, PSTK, PTCH2, PTCHD4, PTDSS1, PTDSS2, PTGDR2, PTPN14, PTPRA, PTPRT, PTRHD1, PUF60, PVALEF, PVRIG, PWP1, PWP2, PYM1, QRFPR, R3HDM2, RAB11B, RAB14, RAB3B, RAB8B, RAB9B, RABGGTB, RABIF, RABL2A, RAD51D, RAD54L2, RADIL, RAI1, RALGAPA1, RALGAPB, RALGPS1, RALY, RAN, RANBP10, RANBP6, RASA2, RAVER1, RBAK, RBFOX3, RBM15, RBM26, RBM33, RBM34, RBM4B, RBMXL1, RBPMS, RC3H1, RCOR3, RDH13, REEP4, REL, RELL1, REPS1, RETREG1, REV1, RGL4, RHOBTB3, RHOC, RILPL1, RIMKLA, RIMS2, RLIG1, RLIM, RNASEH1, RNF123, RNF133, RNF175, RNFT1, RNPC3, RNPS1, RPA2, RPE, RPF2, RPL11, RPL15, RPL17, RPL22, RPL22L1, RPL26, RPL27, RPL35, RPL37, RPL37A, RPL41, RPL5, RPL7, RPN1, RPS11, RPS14, RPS15A, RPS24, RPS28, RPS3A, RPS6, RPS6KL1, RPS8, RPUSD2, RRAGA, RSKR, RSL24D1, RTL9, RUBCN, RUFY2, RUSC1, RXYLT1, RYK, S100A11, S100A13, S100PBP, S1PR3, SACK1H, SAE1, SAFB2, SAMD4B, SAMD9, SAP130, SAP18, SAP30, SARAF, SASS6, SCAF11, SCAF4, SCAND1, SCARB2, SCOC, SCRIB, SCRN1, SDAD1, SDHAF1, SDHAF4, SEC11C, SEC16A, SELENOF, SELENOH, SELENOS, SELENOT, SELENOW, SEMA4B, SENP2, SENP8, SEPTIN2, SEPTIN7, SEPTIN9, SERINC1, SERINC4, SERP2, SERPINA1, SERPINA3, SETBP1, SETD1B, SETD5, SETDB2, SF1, SF3B5, SF3B6, SFMBT1, SFXN1, SGPP1, SGSM2, SGTB, SH2B1, SH3GL3, SH3RF2, SHANK3, SHC2, SHE, SHISA4, SHISA9, SHMT1, SHMT2, SHOC1, SHPK, SIAH1, SIDT2, SIGLEC15, SIN3B, SKIC3, SLBP, SLC16A11, SLC16A13, SLC16A9, SLC1A7, SLC22A15, SLC22A23, SLC22A5, SLC25A10, SLC25A18, SLC25A27, SLC25A30, SLC25A4, SLC25A46, SLC26A1, SLC26A5, SLC30A1, SLC35A5, SLC35C1, SLC36A4, SLC38A10, SLC38A11, SLC38A6, SLC39A10, SLC39A5, SLC39A6, SLC4A5, SLC51A, SLC60A2, SLC6A8, SLC9A6, SLC9B2, SLCO3A1, SLIRP, SLIT1, SLITRK4, SLTM, SLU7, SMAD3, SMARCA4, SMARCA5, SMARCAD1, SMARCAL1, SMARCC1, SMC5, SMG1, SMIM10, SMIM15, SMIM20, SMIM29, SNAPC4, SNAPC5, SNCG, SNRK, SNRNP200, SNRPB, SNRPD1, SNRPF, SNX12, SOCS1, SOD1, SOFU1, SON, SOWAHA, SP140L, SPACDR, SPATA1, SPATA2, SPATA31C1, SPATS2L, SPDYA, SPDYE3, SPDYE5, SPG7, SPICE1, SPIN3, SPINDOC, SPINK9, SPIRE1, SPIRE2, SPNS1, SPNS2, SPPL2C, SPRYD3, SRGAP3, SRP14, SRP9, SRRM1, SRRM2, SRRM3, SRSF10, SRXN1, SSBP3, SSH2, SSNA1, SSRP1, SSTR2, ST6GALNAC4, STAP2, STARD4, STAT6, STK40, STMN3, STOML2, STX12, STX17, STX6, STYX, SUCLA2, SUMO1, SUMO2, SUMO3, SUMO4, SUN1, SURF2, SUZ12, SVBP, SVEP1, SVIP, SYCP3, SYNGAP1, SYNPO2, SYT3, SYVN1, SZT2, TADA2B, TAF1, TAF1C, TAGLN3, TARS3, TAS2R13, TAS2R31, TAS2R40, TATDN3, TAX1BP1, TAX1BP3, TBC1D31, TBC1D8, TBC1D8B, TBCD, TBL1XR1, TC2N, TCAF2, TCAIM, TCEA1, TCEAL1, TCEAL8, TCP11L2, TCTN1, TECPR1, TEDC1, TEDDM1, TEFM, TENT5C, TERF2IP, TEX264, TGIF1, TGM2, THAP1, THAP11, THAP4, THAP6, THAP7, THOC2, THY1, TIAL1, TIGD2, TIGD4, TIMM17A, TIPE2, TK2, TKT, TLCD3B, TLK1, TMA16, TMEFF1, TMEM11, TMEM145, TMEM150C, TMEM158, TMEM161B, TMEM163, TMEM182, TMEM183A, TMEM184B, TMEM200B, TMEM201, TMEM203, TMEM208, TMEM212, TMEM35A, TMEM39A, TMEM42, TMEM45A, TMEM63A, TMEM63C, TMEM70, TMEM8B, TMEM9, TMF1, TMPRSS12, TMPRSS9, TMSB15B, TMT1B, TNFRSF10D, TNRC18, TOM1L2, TOMM20, TOMM5, TOMM6, TOMM7, TOP3A, TOPORS, TOR3A, TP53INP1, TPCN1, TPI1, TPT1, TRA2A, TRAPPC10, TRAPPC6B, TRAPPC8, TRIAP1, TRIM26, TRIM44, TRIM56, TRIQK, TRMT10C, TRMT112, TRMT44, TRPC1, TRRAP, TRUB1, TSEN15, TSEN54, TSFM, TSHZ2, TSLIG3B, TSN, TSPAN5, TSPYL1, TSPYL6, TSSK4, TTC21B, TTC3, TTC34, TTLL3, TUBB3, TUG1, TVP23C, TWF1, TWF2, TXNDC11, TXNDC5, TXNL4A, UBA52, UBAP1L, UBB, UBE2E1, UBE2H, UBE2J1, UBE2QL1, UBE2V1, UBE2V2, UBL5, UBN2, UBR4, UBXN4, UCP3, UGP2, UHMK1, ULK1, UNC45A, UNK, UPF2, UPK3B, UQCR10, UQCRB, UQCRFS1, UQCRH, UQCRQ, UROD, UROS, USP1, USP12, USP25, USP34, USP49, USP7, UTP14C, UVRAG, VAMP2, VASN, VAT1L, VBP1, VDAC1, VIRMA, VMA21, VMA22, VPS13A, VPS16, VPS53, VPS54, VSIG10L, VSNL1, VSTM4, VTI1A, VXN, WASF2, WBP2NL, WDPCP, WDR26, WDR43, WDR73, WDR89, WIPF2, WNK2, WRN, WSB2, XKR6, XKR7, XPA, XRCC6, YIF1B, YOD1, YPEL5, YWHAG, YY2, ZBED5, ZBED6, ZBTB10, ZBTB20, ZBTB33, ZBTB38, ZBTB39, ZBTB43, ZBTB7A, ZC3H11D, ZC3H18, ZC3H4, ZCCHC12, ZCCHC24, ZCCHC3, ZCCHC4, ZCCHC7, ZCRB1, ZDBF2, ZDHHC11B, ZDHHC22, ZFC3H1, ZFHX2, ZFP14, ZFP2, ZFP3, ZFP36L1, ZFP41, ZFP92, ZFYVE1, ZFYVE28, ZHX1, ZHX3, ZKSCAN2, ZKSCAN5, ZKSCAN8, ZMAT2, ZMAT3, ZMIZ2, ZNF121, ZNF134, ZNF138, ZNF140, ZNF141, ZNF146, ZNF154, ZNF160, ZNF169, ZNF17, ZNF180, ZNF182, ZNF189, ZNF208, ZNF239, ZNF248, ZNF25, ZNF251, ZNF253, ZNF254, ZNF267, ZNF276, ZNF28, ZNF281, ZNF282, ZNF283, ZNF292, ZNF318, ZNF319, ZNF32, ZNF334, ZNF335, ZNF33A, ZNF347, ZNF350, ZNF354A, ZNF354B, ZNF384, ZNF385A, ZNF407, ZNF429, ZNF431, ZNF438, ZNF44, ZNF444, ZNF445, ZNF470, ZNF502, ZNF517, ZNF518A, ZNF518B, ZNF521, ZNF524, ZNF525, ZNF541, ZNF546, ZNF550, ZNF551, ZNF555, ZNF566, ZNF569, ZNF575, ZNF589, ZNF592, ZNF594, ZNF615, ZNF622, ZNF630, ZNF646, ZNF652, ZNF654, ZNF655, ZNF66, ZNF660, ZNF672, ZNF678, ZNF680, ZNF681, ZNF687, ZNF692, ZNF70, ZNF700, ZNF701, ZNF703, ZNF721, ZNF746, ZNF750, ZNF768, ZNF780A, ZNF782, ZNF789, ZNF79, ZNF793, ZNF805, ZNF808, ZNF814, ZNF829, ZNF83, ZNF830, ZNF844, ZNF845, ZNF852, ZNF853, ZNF865, ZNF891, ZNG1C, ZRSR2, ZSCAN22, ZSCAN26, ZSCAN30, ZUP1, ZYG11B, ZYX
Column: 13104_2018_3594_MOESM2_ESM.xlsx-OutASD1C-Unnamed_79
Caption: This data is part of a large RNA-Seq repository on post-mortem human brain tissue (**3**)  Additional file 2. The constructed networks from the Parikshak et al. dataset [19]

Genes (1603): ABCA10, ABCA5, ABCB9, ABCC10, ABCD2, ABHD14A, ABTB3, ACAD11, ACAD9, ACBD3, ACKR1, ACOT6, ACTMAP, ACTR10, ACTR2, ACY3, ADAM8, ADAMTS13, ADAMTSL3, ADCK5, ADCY9, ADH5, ADIPOR1, ADO, ADSL, AEBP2, AFG2B, AGAP6, AGAP9, AGO3, AHDC1, AHNAK2, AIDA, AJM1, AKTIP, ALYREF, AMACR, AMD1, AMDHD1, AMIGO1, AMIGO3, AMZ2, ANAPC16, ANGEL2, ANGPTL7, ANK3, ANKHD1-EIF4EBP3, ANKLE2, ANKRD11, ANKRD18B, ANKRD30B, ANKRD35, ANKRD36B, ANKRD36C, ANKRD39, ANKRD40, ANKRD46, ANKRD50, ANKRD52, ANKS4B, ANKZF1, AOC2, AP1AR, AP1G2, AP5Z1, APCDD1L, APEX2, APIP, APOBEC3G, APOBEC4, APOBR, APOD, APRT, AQP1, AQP4, ARAP1, ARC, ARF3, ARHGDIA, ARHGEF12, ARHGEF33, ARID2, ARID5A, ARIH2, ARL1, ARL15, ARL17B, ARL6IP4, ARLN, ARMC9, ARMCX1, ARMH3, ARPC1A, ARPC4, ARPIN-AP3S2, ARPP19, ASB13, ASB16, ASB7, ASB8, ASNSD1, ASPH, ASPRV1, ASTN2, ASXL2, ATAD1, ATAD5, ATF6B, ATG12, ATG9A, ATOH8, ATP10D, ATP5F1A, ATP5F1E, ATP5ME, ATP5MF, ATP5MG, ATP5MGL, ATP5MJ, ATP5MK, ATP5PB, ATP5PD, ATP5PF, ATP5PO, ATP6AP2, ATP6V0B, ATP6V0E2, ATP6V1A, ATP6V1B2, ATP6V1E1, ATP6V1G1, ATP6V1G2, ATP7A, ATP8B2, ATP9B, ATPAF1, ATXN2, ATXN7, ATXN7L3B, AURKAIP1, B3GALT4, B3GALT6, B3GNT2, B3GNT5, B4GAT1, BAHD1, BAZ1A, BBIP1, BBS10, BCAS2, BCKDK, BCO2, BCR, BET1L, BEX2, BEX3, BEX5, BIN3, BKGD, BLCAP, BLOC1S5, BMI1, BORCS6, BPGM, BRD10, BRD2, BRD4, BRI3, BRK1, BRSK2, BRWD1, BRWD3, BSN, BTBD17, BTBD2, BUB3, C10orf105, C10orf90, C11orf16, C11orf42, C11orf68, C12orf56, C12orf57, C14orf119, C14orf132, C17orf67, C18orf54, C19orf38, C1orf52, C1orf74, C22orf39, C2CD3, C2orf72, C4orf54, C6orf120, C6orf89, C8orf33, C8orf76, CA5B, CAB39, CABLES2, CACNA1A, CACNB4, CALHM5, CALM3, CALML4, CAMK2D, CAPN12, CAPN2, CAPS2, CAPZA2, CARMIL3, CASP4, CATSPER2, CCDC106, CCDC120, CCDC125, CCDC149, CCDC154, CCDC167, CCDC200, CCDC57, CCDC70, CCDC85B, CCDC91, CCHCR1, CCM2, CCNF, CCNG1, CD300A, CD47, CDC40, CDC42SE2, CDC50A, CDK12, CDK7, CDKAL1, CDRT15, CDRT4, CDYL, CEBPZOS, CENPC, CENPX, CEP135, CEP20, CEP290, CEP295, CEP350, CEP43, CEP78, CEP95, CERKL, CES3, CFAP54, CFAP90, CFAP97, CFAP99, CFI, CHCHD1, CHCHD4, CHCHD7, CHD2, CHD9, CHRM5, CHURC1, CIMIP6, CIRSR, CISD2, CITED2, CKB, CKMT2, CLDN9, CLEC2L, CLGN, CLIC1, CLIC4, CLK2, CLTA, CLTB, CMC4, CMSS1, CMTM2, CNGA1, CNNM3, CNOT7, CNTROB, COA3, COG1, COG7, COL28A1, COL4A3, COMMD3, COMMD3-BMI1, COPRS, COPS3, COPS9, COX11, COX20, COX4I1, COX5B, COX6B1, COX7A2, COX7A2L, COX7C, COX8A, COXFA4L2, CPLX3, CPSF4L, CREG1, CRELD2, CRK, CRTC3, CRYZL1, CSE1L, CSF1R, CSF2RA, CSNK1E, CSNK1G1, CTC1, CTIF, CTR9, CUL4A, CUL5, CUTC, CYB5R1, CYBB, CYC1, CYCS, CYP2R1, CYSLTR1, CYYR1, DACT3, DAD1, DBNDD2, DCP2, DCPH1, DCTN2, DCTN3, DCTPP1, DCUN1D5, DDB1, DDR1, DDX39B, DDX47, DDX51, DDX53, DENND1A, DENND4B, DENND6B, DEXI, DGAT1, DGCR6, DGKE, DHFR2, DHTKD1, DHX9, DIP2C, DLG5, DMKN, DMXL1, DNAI4, DNAJB14, DNAJC21, DNAJC24, DNAJC28, DNHD1, DOK3, DOT1L, DPAGT1, DPY30, DPYD, DSTN, DUSP7, DUSP8, DYNLT3, DYRK1A, DZIP3, ECHS1, EEF1A1, EEF1AKMT2, EEF1E1, EEF1G, EFCAB7, EID1, EID2, EIF2S2, EIF2S3B, EIF3G, EIF3K, EIF4A2, EIF4ENIF1, EIF5A2, EIF5B, EIF6, ELFN1, ELOC, ELOVL7, EMC6, EML5, EMSY, ENO4, ENOPH1, ENPP1, ENTREP3, EP400, EPG5, EPM2AIP1, EPRS1, EPS15L1, ERAP2, ERCC6L, ERO1A, ERVW-1, ESCO1, ESR2, ETS2, ETV5, ETV6, EXOC3, EXOG, EYA3, EYS, FAABTP, FABP7, FAM131B, FAM133B, FAM161A, FAM168B, FAM186B, FAM187A, FAM199X, FAM216A, FAM216B, FAM219B, FAM222B, FAM228B, FAM241B, FAM3C, FAM47E-STBD1, FAM90A1, FAM90A26, FANCC, FANK1, FASTKD5, FAU, FAXC, FBRS, FBRSL1, FBXO11, FBXO17, FBXO27, FBXO34, FBXO45, FBXO8, FEZ2, FGF7, FHIP2B, FICD, FIGNL1, FJX1, FKBP11, FKBP2, FLCN, FLNA, FLNB, FLYWCH2, FMC1-LUC7L2, FNIP1, FOCAD, FOLR2, FOXH1, FOXK1, FOXO3B, FOXRED1, FPGT-TNNI3K, FRMD5, FSBP, FSCN2, FSIP2, FUCA1, FUNDC2, FUT9, FZD5, G3BP2, GAB3, GABPA, GAD1, GALNS, GALNT2, GARIN1A, GARIN6, GARNL3, GART, GATD1, GCNA, GCNT7, GEMIN6, GET3, GFM1, GGA3, GHITM, GIGYF1, GIGYF2, GLI4, GLIS1, GLOD4, GNPDA2, GOLGA8M, GOLIM4, GOLM2, GOT2, GPATCH4, GPER1, GPM6A, GPN1, GPR135, GPR137, GPR137C, GPR148, GPR151, GPR155, GPR162, GPR4, GPR82, GPR85, GPRC5C, GPT, GPX4, GRB2, GREM1, GREM2, GREP1, GRIK5, GRIN2C, GRIN3A, GRK5, GRK6, GRM1, GRM3, GSE1, GSPT2, GSTK1, GTF2A1, GTF2E2, GTF2H5, GUSB, H2AC21, H4C16, HABP4, HAUS3, HAUS6, HDAC3, HDAC8, HDGFL3, HEATR4, HELZ, HENMT1, HFM1, HGS, HIBCH, HIC2, HIGD1A, HINT1, HK3, HLA-B, HLA-DRA, HMBS, HMGN3, HNRNPA2B1, HNRNPAB, HNRNPK, HNRNPLL, HNRNPUL1, HSD17B13, HSF1, HSPA13, HSPBAP1, HTT, HYKK, IDUA, IFI6, IFIT1B, IFIT5, IGIP, IKZF4, IL18BP, IMP3, IMPACT, INF2, ING5, INPP5B, INPP5K, INSM1, INTS11, IP6K1, IPMK, IRAK1, IRF2BP1, ISCA1, ISCU, ITFG1, ITGA10, ITGB3, ITGB7, JMJD8, JTB, KANSL1L, KANTR, KAT2A, KATNAL2, KATNBL1, KBTBD2, KBTBD6, KCNG2, KCNJ11, KCNJ3, KCNRG, KCTD3, KDM2A, KDM4B, KDM4D, KIAA0232, KIAA1328, KIDINS220, KIF19, KIF4B, KIF5C, KIFBP, KIN, KLHL29, KLHL32, KMT2A, KMT2B, KMT2D, KPNA4, KSR2, L3MBTL1, LAMTOR2, LAMTOR3, LAMTOR5, LARP1, LATS1, LDLRAP1, LDOC1, LEAP2, LEO1, LETM2, LILRA6, LIMK2, LIPH, LMBRD1, LMBRD2, LMLN, LMTK3, LNPK, LOC124900286, LOC441239, LONRF3, LPAR1, LPGAT1, LRBA, LRCH3, LRFN4, LRIG2, LRPPRC, LRRC25, LRRC37B, LRRC55, LRRC58, LRRC69, LRRC73, LRRC74B, LRRC8C, LRRD1, LRRN2, LSM10, LTAP1, LUZP2, LY6G5B, LYSMD2, LZIC, MAB21L3, MAGEE2, MAGEF1, MAGI2, MAK16, MAML1, MAMSTR, MAP10, MAP7D2, MAPK13, MAPK8IP3, MAPT, MARCHF6, MARS1, MBD1, MBLAC2, MBNL1, MBOAT7, MBP, MCF2L, MCRIP1, MCTS1, MDGA1, MDH1B, MDH2, MDM4, MDP1, MEA1, MECP2, MED14, MED4, MED6, METTL6, MEX3A, MFF, MFN1, MFSD12, MGA, MGAM, MGAM2, MICAL1, MICAL3, MICOS10, MICOS13, MICU2, MIDEAS, MIDN, MIER1, MIMS2, MIOS, MKLN1, MKRN1, MLF1, MLLT1, MMADHC, MMUT, MORF4L1, MORF4L2, MRFAP1L1, MRFAP1L2, MRNIP, MROH1, MRPL16, MRPL17, MRPL20, MRPL44, MRPL52, MRPL53, MRPL55, MRPS16, MRPS18B, MRPS22, MRPS23, MRPS9, MRTFB, MSN, MTA1, MTCH1, MTCP1, MTDH, MTHFD2L, MTMR6, MTX3, MUC12, MUC20, MVB12B, MYADM, MYCBP, MYD88, MYL12B, MYRIP, N4BP2L2, NAA15, NAA16, NAA38, NAB2, NAE1, NAP1L2, NAPB, NAPEPLD, NAPG, NARS1, NBEAL1, NBR1, NCKAP5L, NCOA6, NCOR1, NCOR2, NCR3LG1, NDFIP2, NDOR1, NDST2, NDUFA1, NDUFA11, NDUFA12, NDUFA2, NDUFA3, NDUFA5, NDUFA7, NDUFA8, NDUFB10, NDUFB11, NDUFB3, NDUFB6, NDUFB9, NDUFS4, NDUFS5, NEDD8, NEGR1, NEK5, NELFA, NELFB, NEMP2, NEU1, NEURL4, NFASC, NFIC, NFRKB, NFU1, NGLY1, NGRN, NHP2, NICOL1, NIPA2, NIPBL, NIPSNAP3B, NKAPD1, NLGN2, NLRP2B, NMD3, NME2, NOC2L, NOM1, NOP10, NPAS2, NPFF, NPIPA1, NPIPA7, NPIPA8, NPIPB2, NPIPB4, NPIPB5, NPIPB8, NPM1, NPTN, NR2C2, NR2F6, NRAS, NSD3, NSUN6, NSUN7, NUDT19, NUDT2, NUDT21, NUP214, NUP62, NUTM2A, NUTM2B, NVL, NWD1, NXF1, NXPE2, OBI1, OGT, OLA1, OR52I1, OR52W1, ORC5, OSBPL11, P4HTM, PACS1, PAIP1, PAPOLB, PAPSS2, PAQR3, PARG, PARK7, PARP16, PATL1, PAXIP1, PBX1, PCCA, PCDH7, PCDHB13, PCDHGA11, PCDHGA5, PCDHGA6, PCDHGB3, PCDHGB6, PCDHGC5, PCGF5, PCMTD1, PCMTD2, PCNA, PCNX3, PCP4, PCSK7, PDCL, PDE7B, PDF, PDHB, PDIA6, PDIK1L, PDSS1, PEF1, PEG3, PELI3, PFKFB4, PGAM1, PGAP2, PGBD4, PHAX, PHC3, PHF12, PHF19, PHF8, PHYKPL, PI4K2A, PIANP, PIAS3, PIGF, PIGG, PIGK, PIGX, PIN1, PINK1, PINLYP, PIP4P1, PIP4P2, PJA1, PKD1L2, PKHD1, PLA2G4B, PLA2R1, PLAG1, PLAGL2, PLCL2, PLCXD3, PLEC, PLEKHA6, PLET1, PLGLB1, PLRG1, PLSCR3, PLXNB2, PLXNB3, PMEL, PML, PNMA8B, PODN, PODNL1, POGZ, POLE3, POLK, POLR2K, POLR2M, POM121, POMP, POU2AF3, POU2F1, POU5F2, PPCDC, PPIA, PPIB, PPIP5K1, PPM1B, PPP1CA, PPP1CB, PPP1CC, PPP1R35, PPP1R3E, PPP4R2, PPRC1, PPT1, PRC1, PRDX2, PRDX3, PRDX5, PRELID1, PRIM1, PRIM2, PROS1, PROSER3, PRPF18, PRPF39, PRR15L, PRR22, PRRC2A, PRRC2C, PRRT1, PRRT3, PSENEN, PSG1, PSG11, PSG5, PSG6, PSMB4, PSMB6, PSMB9, PSMC2, PSMD6, PSMG3, PTAR1, PTCD3, PTCH1, PTK2, PTMA, PTPRM, PTRH1, PUS1, PVRIG, PWP1, PWWP3A, PYM1, QARS1, R3HCC1L, RAB11B, RAB11FIP2, RAB31, RAB33A, RAB39B, RAB3B, RAB6A, RAB9B, RABEPK, RABGEF1, RABL2A, RABL6, RAD54L2, RADIL, RANBP10, RANBP2, RANBP6, RAPGEF1, RASGRP4, RASSF8, RAVER2, RBAK, RBFOX3, RBM14-RBM4, RBPJ, RBPMS, RCAN2, RCBTB2, RCN2, REEP3, REEP5, RESF1, RETREG1, RFC4, RFK, RFX1, RFX7, RGP1, RHOF, RHOG, RIC3, RICTOR, RIMS2, RINT1, RLIG1, RNF123, RNF139, RNF148, RNF168, RNF187, RNF207, RNF222, RNF41, RNF44, RNF5, RPA2, RPF2, RPH3AL, RPL10, RPL11, RPL12, RPL13, RPL13A, RPL26, RPL32, RPL35, RPL36A, RPL37A, RPL5, RPL7, RPL8, RPP38, RPRD1A, RPS10-NUDT3, RPS15A, RPS19BP1, RPS27, RPS27A, RPS3, RPS8, RPS9, RRAGA, RSBN1L, RSKR, RSL24D1, RTL5, RTN4, RTP5, RUMY1, RUSC2, RUVBL1, RUVBL2, S100A10, S100A11, S100A6, SACM1L, SAE1, SAFB2, SAMD8, SANBR, SAP30L, SBF2, SCAF4, SCAMP4, SCAMP5, SCARF2, SCCPDH, SCIMP, SCN3B, SCRIB, SCRN1, SCRT2, SCUBE2, SCUBE3, SDC3, SDE2, SDHAF4, SDR9C7, SEC11A, SELENOT, SEMA4D, SEMA6B, SENP2, SEPTIN5, SERPINA3, SETD1B, SETD2, SETD5, SETMAR, SF1, SFMBT1, SFT2D2, SGSM1, SH2B1, SH3BP5L, SH3RF3, SHARPIN, SHISA7, SHISA9, SHMT1, SHPK, SHPRH, SIAE, SIAH1, SIDT2, SIGLEC15, SIMC1, SIRPB2, SKI, SLBP, SLC10A5, SLC22A5, SLC23A3, SLC24A2, SLC25A18, SLC25A22, SLC25A26, SLC25A27, SLC25A4, SLC25A42, SLC25A46, SLC26A2, SLC26A5, SLC29A2, SLC30A5, SLC39A6, SLC41A1, SLC43A2, SLC60A2, SLC71A2, SLC8A1, SLC9A6, SLC9A8, SLC9B2, SLCO2A1, SLCO3A1, SLFN11, SLFNL1, SLITRK4, SLX4, SMAD3, SMARCA4, SMC6, SMG1, SMG5, SMG7, SMG8, SMIM10L2B, SMIM12, SMIM13, SMIM20, SMIM26, SMIM29, SMIM32, SMIM34, SMLR1, SMPDL3A, SMU1, SMYD4, SNAI1, SNAI3, SNAPC3, SNAPC4, SNAPC5, SNAPIN, SNRK, SNRPF, SNTB1, SNX12, SNX2, SOCS4, SOCS6, SOD1, SOX11, SP1, SP140L, SP2, SP3, SPATA21, SPDYE3, SPIDR, SPIN2A, SPINK6, SPRED2, SPRYD3, SPTAN1, SPTSSB, SRARP, SRFBP1, SRGAP3, SRP14, SRP9, SRPK2, SRRM2, SRRM3, SRRM4, SRRM5, SRSF10, SRSF12, SSBP3, SSH2, SSR4, SSRP1, STARD4, STARD9, STK31, STMN3, STOX2, STRC, STRN3, STX8, STYXL2, SUB1, SUCLA2, SUMO3, SUN1, SURF2, SURF4, SVEP1, SVIP, SYAP1, SYF2, SYMPK, SYNGAP1, SYT12, SZT2, TACC2, TAMM41, TAS2R50, TBC1D10B, TBC1D24, TBCD, TCEA3, TCTN1, TCTN2, TDRD6, TDRP, TEFM, TEKTIP1, TENT2, TERF2IP, TEX10, THAP1, THAP9, THEM4, THOC2, THOC7, THSD4, TIAM2, TIGD1, TIMM8B, TIPE3, TIPRL, TJAP1, TLK1, TM2D1, TM4SF18, TM6SF1, TM9SF2, TMA7, TMCO6, TMED3, TMEM126A, TMEM145, TMEM167B, TMEM177, TMEM183A, TMEM184B, TMEM192, TMEM198, TMEM201, TMEM212, TMEM214, TMEM221, TMEM229B, TMEM233, TMEM242, TMEM258, TMEM267, TMEM35A, TMEM45A, TMEM51, TMEM70, TMEM79, TMEM94, TMEM9B, TMF1, TMSB15B, TNFAIP2, TNRC18, TOMM40L, TOMM5, TOP1, TOP1MT, TOPORS, TP53RK, TPCN1, TPCN2, TPRG1L, TPRN, TRA2A, TRAM1L1, TRAPPC11, TRAPPC12, TRAPPC6B, TRAPPC8, TRIB1, TRIM33, TRMT112, TRMT44, TRMT5, TRNAU1AP, TRPM4, TRRAP, TSC1, TSEN15, TSEN54, TSHZ2, TSLIG3B, TSPAN13, TSPAN3, TSPAN4, TSPAN5, TSPYL2, TSPYL6, TSSC4, TSSK4, TTC21A, TTLL3, TTLL4, TTYH3, TUBB4B, TUFM, TUG1, TUNAR, TUSC1, TUT4, TVP23A, TVP23B, TVP23C, TWF1, TXNL4A, TXNRD3, TYW1, TYW5, U2AF1, U2SURP, UAP1L1, UBA2, UBA52, UBAP1L, UBB, UBE2J1, UBE2O, UBE2V1, UBE4B, UBL5, UBL7, UBN1, UBN2, UCKL1, UCP3, ULK1, UNC80, UPF2, UQCR10, UQCR11, UQCRB, UQCRH, URM1, UROD, USP1, USP12, USP17L13, USP3, USP42, USP49, USP54, USP7, USP9Y, UVSSA, VAMP7, VASN, VAV3, VBP1, VCPIP1, VMA21, VOPP1, VPS25, VPS72, VSIG10L, WASF2, WBP1, WBP4, WDHD1, WDPCP, WDR36, WDR5B, WDR73, WDR81, WDR82, WFIKKN1, WIPF2, WNK2, WSCD1, XKR9, XPA, XPOT, XTBD1, YAE1, YIF1B, YIPF5, YWHAH, YY2, ZACN, ZBTB10, ZBTB18, ZBTB26, ZBTB38, ZBTB39, ZBTB44, ZBTB6, ZC3H11D, ZC3H6, ZCCHC3, ZCRB1, ZDHHC22, ZEB2, ZFAND4, ZFHX2, ZFP14, ZFP41, ZFP57, ZGLP1, ZHX3, ZIM2, ZKSCAN3, ZKSCAN5, ZMAT1, ZMAT2, ZMIZ2, ZNF107, ZNF121, ZNF136, ZNF146, ZNF148, ZNF154, ZNF17, ZNF180, ZNF182, ZNF197, ZNF217, ZNF219, ZNF221, ZNF24, ZNF248, ZNF251, ZNF253, ZNF254, ZNF267, ZNF273, ZNF285, ZNF292, ZNF30, ZNF324B, ZNF326, ZNF329, ZNF333, ZNF345, ZNF35, ZNF354B, ZNF382, ZNF385A, ZNF395, ZNF397, ZNF407, ZNF428, ZNF431, ZNF432, ZNF444, ZNF445, ZNF469, ZNF471, ZNF480, ZNF484, ZNF487, ZNF514, ZNF519, ZNF534, ZNF546, ZNF551, ZNF562, ZNF564, ZNF569, ZNF583, ZNF587B, ZNF592, ZNF598, ZNF607, ZNF625, ZNF627, ZNF639, ZNF654, ZNF655, ZNF660, ZNF664, ZNF665, ZNF675, ZNF678, ZNF680, ZNF681, ZNF69, ZNF696, ZNF7, ZNF70, ZNF703, ZNF708, ZNF721, ZNF764, ZNF765, ZNF774, ZNF776, ZNF780A, ZNF783, ZNF785, ZNF786, ZNF789, ZNF790, ZNF791, ZNF799, ZNF814, ZNF829, ZNF83, ZNF841, ZNF844, ZNF845, ZNF846, ZNF852, ZNF853, ZNF865, ZNF875, ZNF93, ZNG1E, ZSCAN30, ZSWIM1, ZYX
Column: 13104_2018_3594_MOESM2_ESM.xlsx-OutASD1C-Unnamed_83
Caption: This data is part of a large RNA-Seq repository on post-mortem human brain tissue (**3**)  Additional file 2. The constructed networks from the Parikshak et al. dataset [19]

Paper: PMC6050725 (part 7 of 8)
